Paper: PMC3504360
Source: Rummagene, which extracts columns of genes from supplementary tables. Genes are given as human symbols even where the study used another organism, and not in the table's order.

Column: fimmu-03-00336.nxml--Structure
Caption: Table **4**  Polymorphism of HLA-C reactive KIRKIR2DL1KIR2DL2KIR2DL3KIR2DS1KIR2DS2KIR2DS4
Genes (5): KIR2DS4, KIR2DL3, KIR2DS2, KIR2DL2, KIR2DL1
